Paper: PMC12570551
Source: Rummagene, which extracts columns of genes from supplementary tables. Genes are given as human symbols even where the study used another organism, and not in the table's order.

Column: 12888_2025_Article_7502.nxml-Table_3-Symbol
Genes (15): ATM, DNAJB9, FIRRM, FPGT-TNNI3K, KIF21A, MIOX, NKAIN3, NOVA2, PLEC, PNLIPRP1, SRCIN1, SUMF1, TMEM196, TNNI3K, USP40

Column: 12888_2025_Article_7502.nxml-Table_5-Gene
Genes (6): GARIN6, IAPP, OLFM1, PTN, RUBCNL, SERINC2

Column: 12888_2025_Article_7502.nxml-Table_6-AssociatedGene
Genes (17): AURKC, C17orf107, C1GALT1C1L, CACNB2, CAT, LCLAT1, LHX6, LRRC61, NFIX, NUDT12, PF4, PM20D1, RPH3AL, SRPRB, UBE2T, VAMP5, ZNF875

Column: 12888_2025_7502_MOESM1_ESM.docx-2-Gene
Genes (30): ABCD4, AFAP1L2, BCAS1, CCDC39, CNTN3, CRTAC1, CYP2A7, EPB41L4B, FAT3, FLG, HHAT, KCNIP4, KLHL31, LOC400499, LRRC28, LRRN2, MACROD2, MAML3, NKAIN3, NLN, PDZD2, PITPNC1, PTPRM, RBM20, ROBO3, SEPTIN9, SLC23A2, SLC7A5, SYT9, WWOX

Column: 12888_2025_7502_MOESM1_ESM.docx-4-Gene_Name
Genes (31): ANKEF1, BSG, DHDDS, DHX57, ELP1, ENAH, GLS, HIF3A, HSPA1L, ITSN2, KDM1A, KSR1, LARGE1, MED8, MEX3A, NTSR1, P2RX7, PRMT7, SCNN1G, SLC13A5, SLC23A3, SOX30, SPTBN2, TAF5L, TBATA, TESMIN, TRIM40, TUBB, UPF2, USP45, VPS29
